Gene lists read by software from the paper's tables and supplementary files (Rummagene). Names were converted to human gene symbols, whatever the organism studied; row order is not kept.

Genes (43): FANCC, FANCD2, FANCE, FANCF, FANCG, FANCI, FANCL, FANCM, FBH1, FBXO6, FEN1, FGF10, FHIT, FIGN, FIGNL1, FOS, FOXM1, FTO, FZR1, GADD45A, GADD45G, GEN1, GPS1, GSTP1, GTF2H1, GTF2H2, GTF2H2C, GTF2H3, GTF2H4, GTF2H5, H2AC25, H2AX, HDAC1, HDAC2, HELQ, HERC2, HIC1, HINFP, HMGB1, HMGB2, HUS1, HUS1B, HUWE1
Column: 40364_2024_719_MOESM1_ESM.pdf-0-Unnamed_0

Genes (42): MDM4, MED17, MEIOB, MEN1, MGME1, MGMT, MLH1, MLH3, MMS19, MMS22L, MNAT1, MORF4L1, MORF4L2, MPG, MRE11, MSH2, MSH3, MSH4, MSH5, MSH6, MTA1, MUS81, MUTYH, MYC, NABP1, NABP2, NBN, NCOA6, NEIL1, NEIL2, NEIL3, NEK1, NEK11, NFKB1, NHEJ1, NINL, NME1, NONO, NSMCE1, NSMCE2, NTHL1, NUDT1
Column: 40364_2024_719_MOESM1_ESM.pdf-0-Unnamed_1

Genes (43): POLH, POLI, POLK, POLL, POLM, POLN, POLQ, POLR2A, POLR2B, POLR2C, POLR2D, POLR2E, POLR2F, POLR2G, POLR2H, POLR2I, POLR2J, POLR2K, POLR2L, PPM1D, PPP1CA, PPP2R2A, PPP2R5A, PPP2R5B, PPP2R5C, PPP2R5D, PPP2R5E, PPP4C, PPP4R2, PRKDC, PRMT6, PRPF19, PSMD3, PTTG1, RAD1, RAD17, RAD18, RAD21, RAD23A, RAD23B, RAD50, RAD51, RAD51AP1
Column: 40364_2024_719_MOESM1_ESM.pdf-0-Unnamed_2

Genes (42): RHNO1, RNASEH2A, RNF168, RNF169, RNF8, RPA1, RPA2, RPA3, RPA4, RPAIN, RPS27A, RPS27L, RPS3, RRM2B, RTEL1, RUVBL1, RUVBL2, SETD2, SETMAR, SETX, SFPQ, SFR1, SHPRH, SIRT1, SIRT6, SLC30A9, SLX1A, SLX4, SMAD2, SMAD3, SMAD4, SMAD7, SMARCA1, SMARCA2, SMARCA4, SMARCA5, SMARCAD1, SMARCB1, SMARCC2, SMARCD1, SMARCD2, SMC1A
Column: 40364_2024_719_MOESM1_ESM.pdf-0-Unnamed_3

Genes (43): TELO2, TERF1, TERF2, TERF2IP, TEX12, TEX15, TICRR, TMEM161A, TNP1, TONSL, TOP1, TOP2A, TOP3A, TOPBP1, TP53, TP53BP1, TP73, TREX1, TREX2, TRIP12, TRIP13, TTC5, TWIST1, TYMS, UBA1, UBA52, UBB, UBC, UBE2A, UBE2B, UBE2D3, UBE2I, UBE2N, UBE2NL, UBE2T, UBE2U, UBE2V2, UBE4B, UHRF1, UIMC1, UNG, UPF1, USP1
Column: 40364_2024_719_MOESM1_ESM.pdf-0-Unnamed_4

Genes (29): CASP3, CCNA1, CCNA2, CCNB1, CCND1, CCNE1, CCNH, CCNO, CDC14B, CDC25A, CDC25B, CDC25C, CDC45, CDC6, CDH13, CDK1, CDK2, CDK4, CDK7, CDKN1A, CDKN1B, CDKN2A, CDKN2D, CEBPG, CEP164, CEP170, CETN2, CHAF1A, CHAF1B
Column: 40364_2024_719_MOESM1_ESM.pdf-1-C19orf40

Genes (29): ABRAXAS1, EGFR, EME1, EME2, ENDOV, EP300, EPC2, ERBB2, ERCC1, ERCC2, ERCC3, ERCC4, ERCC5, ERCC6, ERCC6L2, ERCC8, ESCO1, ESCO2, ESR1, ETS1, EXO1, EXO5, EYA1, EYA2, EYA3, EYA4, FAN1, FANCA, FANCB
Column: 40364_2024_719_MOESM1_ESM.pdf-1-EEPD1

Genes (29): IGF1, IGHMBP2, IKBKG, INIP, INO80, INO80D, INO80E, INTS3, IRS1, JMY, JUN, KAT5, KDM2A, KIF22, KIN, KPNA2, LIG1, LIG3, LIG4, MAD2L2, MARF1, MBD4, MC1R, MCM9, MCPH1, MDC1, MDM2, NEXMIF, PCLAF
Column: 40364_2024_719_MOESM1_ESM.pdf-1-IFI16

Genes (29): OTUB1, PALB2, PARG, PARP1, PARP2, PARP3, PARP4, PARP9, PARPBP, PCNA, PLK1, PLK3, PMS1, PMS2, PNKP, POLA1, POLB, POLD1, POLD2, POLD3, POLD4, POLDIP3, POLE, POLE2, POLE3, POLE4, POLG, POLG2, TENT4A
Column: 40364_2024_719_MOESM1_ESM.pdf-1-OGG1

Genes (29): COP1, RAD51C, RAD51D, RAD52, RAD54B, RAD54L, RAD9A, RAD9B, RASSF1, RB1, RBBP4, RBBP7, RBBP8, RBM14, RBX1, RDM1, REC8, RECQL, RECQL4, RECQL5, RELA, REV1, REV3L, RFC1, RFC2, RFC3, RFC4, RFC5, RFWD3
Column: 40364_2024_719_MOESM1_ESM.pdf-1-RAD51B

Genes (28): SMC3, SMC4, SMC5, SMC6, SMG1, SMUG1, SMURF2, SOD1, SP1, SPATA22, SPIDR, SPO11, SPP1, SPRTN, SSRP1, STAT1, SUMO1, SUPT16H, SWI5, SWSAP1, SYCP1, TAOK1, TAOK2, TAOK3, TCEA1, TDG, TDP1, TDP2
Column: 40364_2024_719_MOESM1_ESM.pdf-1-SMC2

Genes (29): ATP23, CFAP52, NSD2, USP3, USP47, USP7, UVRAG, UVSSA, VCP, WDR33, WDR48, WEE1, WRN, WRNIP1, WWP1, WWP2, XAB2, XPA, XPC, XRCC1, XRCC2, XRCC3, XRCC4, XRCC5, XRCC6, YY1, ZBTB32, ZFYVE26, ZNF350
Column: 40364_2024_719_MOESM1_ESM.pdf-1-USP28

Paper: PMC11715975
